Source: Rummagene, which extracts columns of genes from supplementary tables. Genes are given as human symbols even where the study used another organism, and not in the table's order.

Genes (964): ECM2, INHBE, COLEC10, PLXNC1, KERA, BDNF, CXCL2, ADAM22, EFEMP1, PAMR1, ANXA7, S100A13, SERPINB8, IL36B, CHRDL1, IFNA5, IGF1, SERPINB7, EBI3, CILP2, VWA3A, EMILIN2, P4HA3, VWDE, CTSE, GDF11, TPO, IL17B, WNT10A, SEMA6D, SERPINB13, CCL22, MSTN, MUC15, AREG, CTSK, S100P, CSF1, WNT3A, FNDC7, CLC, TNFSF9, MEGF11, SERPINE2, CCN5, F10, ADAMTS1, ADAMTS18, CCL16, IL23A, ANGPT2, PPBP, LOXL1, LGALS9, MMP15, ARTN, HTRA3, FAM20B, ADAM2, SPON1, COL4A5, AMBP, IL36G, ADAMTS4, MMP28, RSPO2, CLEC18A, COL13A1, VEGFA, SFTPD, MEGF9, HMCN2, ECM1, LTB, COL27A1, IFNA7, BTC, FSTL1, MMP21, CCL8, ITIH6, SPOCK1, FGB, ADAMTS2, CELA3B, FGA, INTS14, COL14A1, MMP19, ADAM29, PRSS2, CTSW, ITLN2, CSPG4, CHRD, MUC5B, SFRP1, HABP2, CSTL1, IBSP, ADAMTS17, HRNR, ITIH4, ANGPTL4, LAMA4, FCN2, C1QTNF9B, P3H3, C17orf58, CCL15, NRG4, BMP6, FGF23, IGF2, ADAMTSL1, SPP1, IL26, CCL28, CRIPTO, COL4A2, MMP8, FBN2, FGF18, CLEC3A, ADAM28, CLEC3B, C1QB, MATN2, DHH, CFC1, REG1B, PF4, TNFSF13B, WFIKKN1, MATN4, CLCF1, FBLN2, BMPER, CCN1, PRSS1, COL8A2, IGFBPL1, MUC3A, MMP17, COL9A1, FCN1, FGL2, OTOG, ANXA3, PXDN, MUC5AC, ADAMTS9, MMP11, CPAMD8, GDF5, FGF22, BMP2, INHBB, FGF8, TMPRSS15, SERPINB2, ELFN2, PARM1, CCL11, MUC12, CTSO, EMCN, WNT3, RSPO4, GDF7, TNFSF4, FBLN1, NCAN, COL10A1, GDF1, PLAT, HMSD, IL5, OIT3, FBLN7, SNED1, NRG1, PLXDC2, REG1A, CLEC17A, CST3, ESM1, COLEC11, LTA, FREM2, S100A1, IGFALS, EGLN3, LGI4, PRL, LGI2, S100A9, SFTPC, MATN3, CDCP2, IL1A, IL6, ANXA6, SDC3, PXDNL, NTN5, LGALS4, IL17D, CLEC7A, MMP12, FCN3, ZP2, CTHRC1, BGN, MEGF10, LAMA2, C1QTNF6, CBLN2, ANXA4, HAPLN2, CST1, FST, EGLN2, TGM1, FGF10, OMD, CLEC2L, IL12B, ADAM32, BMP15, TECTB, INS-IGF2, HTRA4, FAM20A, SPARC, ADAMTSL5, PCSK5, WNT11, TGFB3, COL16A1, PCOLCE2, CST9L, CST11, C1QTNF8, ADAM8, WNT2B, PRG4, COL6A3, GAS6, A2ML1, PCSK6, EPGN, CCL3, SERPIND1, BRINP2, GLDN, COL4A4, NTN3, SERPINA7, INHBC, ITIH3, INHBA, IGFBP2, FGF19, ANXA9, HTRA1, CCL3L3, GPC4, CHAD, CSH1, IFNE, SERPING1, FREM1, CSTB, NTNG1, PDGFC, TGM4, SERPINA2, WIF1, NRG3, WNT7B, MMP16, MST1, PSPN, FGF1, ADAM12, P3H1, RELN, HYAL3, CLEC1A, SEMA4G, TNFSF13, WNT4, WNT8B, IFNG, TGM3, PLXDC1, XCL1, EGFLAM, ZP3, ADAMTS10, FMOD, CCL19, CXCL11, SEMA3C, SERPINH1, WNT8A, COL15A1, COL3A1, LGALS9C, CCBE1, INSL3, KNG1, PDGFB, NTNG2, NTN1, CFC1B, CILP, ANXA2, LGALS8, EGFL8, SERPINB6, COL4A6, CST5, CELA2A, PRG2, NRG2, PRSS12, COMP, HMCN1, DPT, FGF5, NTF4, SERPINE3, TECTA, ABI3BP, LOXL4, IL15, SEMA4F, MUC4, PTN, EFEMP2, SEMA7A, CCL4L2, CTF1, SHH, THPO, SMOC2, CSTA, EGFL6, ITIH5, SFRP5, CLEC1B, XCL2, HYAL4, FASLG, PLXNB2, ADAMTS5, PLXNA1, ADAMTSL2, P4HTM, IL17F, MMP23B, CCL25, MMRN2, FGF9, COL8A1, HPSE2, IFNB1, GPC5, SLIT2, CELA1, CCL26, OGN, PDGFA, FGF21, FNDC1, ADAM7, MMP14, VWA7, LAMA5, NGF, TLL1, TINAGL1, ELANE, SPOCK2, S100A10, VEGFB, S100A2, CTSA, ITIH1, LGALS3, FGF20, PLXNB1, IL34, IMPG1, IL11, CTSL, BCAN, SULF2, LOXL3, CCL14, IL7, C1QTNF2, P4HA2, OGFOD1, ADAMTS20, IFNA13, CXCL12, ADAMTSL4, CLEC12B, BMP8A, SDC2, MASP2, LAMC3, GPC1, MMP9, SEMA3B, GDNF, TNFSF11, CCL20, GDF15, CCN4, CSF2, CLEC2A, VWA3B, CD109, FREM3, P4HA1, IFNA4, SERPINE1, TLL2, NID2, BMP7, TGM7, HPSE, SEMA4C, CCL27, MMRN1, TNXB, PAPLN, SERPINA11, ADAM18, FNDC8, FGL1, LMAN1L, LAMA3, ANGPTL6, MBL2, COL11A2, IL10, EDIL3, F2, CTSB, SVEP1, EMID1, GREM1, S100Z, FBN1, ANGPT1, ANXA8, WNT7A, SEMA6A, ANGPTL5, LAMC1, COL19A1, CCL24, SEMA5A, CLEC4A, CBLN1, IL18, CCN2, LRG1, CLEC5A, CTSD, DCN, COL7A1, S100A12, FGF3, MMP24, PDGFD, IFNA6, TIMP1, WNT10B, SERPINB11, BRINP3, SRPX2, PCOLCE, CLEC4D, LGALS1, ANXA8L1, ADAMTS12, FAM20C, BMP10, ELSPBP1, COL5A2, THSD4, FGFBP3, ADAMDEC1, WNT6, ADAM9, IL17C, SULF1, ELFN1, TNFAIP6, CXCL3, VWA5A, IGFBP3, CLEC19A, MUC1, IL12A, CTSS, S100A14, SCUBE1, ANGPTL7, CCL17, SERPINA12, SPAM1, MEP1A, MUC21, ST14, CCL23, IL36A, FLG2, COL22A1, COL24A1, TNFSF8, MMP10, LGALS2, SRGN, PIK3IP1, IL4, CHADL, VWF, GPC6, CLEC11A, CRISPLD2, INHA, MFAP4, COL21A1, SERPINI1, CBLN3, LPA, ADAM15, COL1A2, CX3CL1, CLEC4C, SEMA6B, PRELP, CTSG, COL5A1, SMOC1, PLXNA2, VCAN, CHRDL2, TIMP2, RPTN, FLT3LG, VEGFC, BMP8B, CELA3A, TNFSF18, IL36RN, CST9, ANXA13, IL1RN, TNF, CCL13, SERPINB12, CRLF3, MASP1, CXCL9, LOX, CCL21, HGFAC, IGSF10, EGFL7, AGRN, EGF, CLEC4F, HCFC2, TNFSF12, FGF17, CXCL1, FGF16, LAMB3, SERPINB10, SFTPA1, LGALS14, ADAM21, LAMC2, LOXL2, PLOD1, TNFSF10, VWA5B2, LTBP1, WNT9A, IL17A, THBS2, MMP26, OVGP1, LGALS9B, POSTN, THBS3, COL4A1, PZP, COL1A1, IL37, CLEC6A, EREG, HBEGF, ADAM17, IMPG2, TGM2, LAMB2, C1QC, EMILIN1, ADAMTS6, SFRP4, SERPINA6, MEPE, FGG, SEMA4A, CXCL10, KY, FGFBP1, FGF4, OPTC, VWA2, CBLN4, CXCL13, MMP3, IFNA10, GDF10, S100A7A, ADAMTS15, MFAP3, LIF, IGFBP1, EPYC, GDF6, MMP1, SERPINI2, COL5A3, ANXA11, A2M, MFAP2, CTSV, F12, COL18A1, CLEC18B, ZP1, CST4, S100A5, BMP5, COL26A1, HGF, LMAN1, C1QA, CSPG5, POMZP3, MUC22, BMP4, COL6A5, IL1B, LAMA1, CCL2, FBN3, ADAM19, CLEC9A, WNT5B, WFIKKN2, LAMB4, WNT5A, FGF7, LTBP3, SERPINB9, SCUBE2, ACAN, C1QL1, SERPINA9, C1QTNF4, FGF14, PF4V1, SEMA3A, S100A11, ADAMTS19, S100A4, ITIH2, ADAMTS14, MDK, IGFBP7, RSPO3, NID1, LGALSL, HAPLN4, C1QTNF3, ADAMTS8, C1QTNF1, COL11A1, SERPINA10, CXCL6, F13A1, ADAM20, CST8, SEMA4D, SEMA4B, ADAMTSL3, COL9A3, VWCE, SERPINF2, CRELD1, CELA2B, CTSZ, IFNA2, WNT2, LGI3, MUC19, COL6A6, SEMA3D, LGALS7, MUC20, MFAP1, S100A3, TSKU, SERPINF1, LTBP2, HCFC1, SERPINA4, NDNF, CXCL14, FGF11, DSPP, GDF9, INTS6L, COL20A1, AMH, OGFOD2, CCL7, SERPINA3, GPC3, MMP13, CST6, AGT, SRPX, CCN6, WNT1, ANOS1, VWA1, SERPINB3, CPN2, F7, OSM, CTSC, ADAM23, MMP25, ADAMTS13, EPO, PAPPA, TSPEAR, SBSPON, KITLG, NYX, HHIP, BSPH1, THBS1, COL6A1, FGF2, COL25A1, PLG, TGFA, BGLAP, COL12A1, MATN1, PLXNA4, CLEC4E, S100A6, EMILIN3, SERPINA1, TNFSF15, TGM5, SEMA3F, SERPINB1, CLEC14A, ZFP91, FN1, COL23A1, IHH, TCHHL1, FRAS1, MXRA5, HRG, ZP4, SFTPA2, MUC2, CLEC10A, TNN, BMP1, PLOD2, CLEC2B, TGFB2, ANGPT4, MEGF8, S100A8, MFGE8, C1QTNF7, SPOCK3, TNFSF14, ANXA1, FGF12, LEFTY2, ANXA10, KCP, HPX, TIMP3, FGF13, IL19, MUC17, VTN, INSL5, IFNA14, SPARCL1, CRISPLD1, MUC7, SERPINB4, IL13, COL9A2, DMP1, FSTL3, SEMA6C, TNC, ADAMTS16, GH1, ZPLD1, SDC1, ADAMTS3, ASTL, OPRPN, COL4A3, MEGF6, MMP27, KAZALD1, OTOL1, COL17A1, ADAMTS7, PLXND1, RSPO1, PODN, MUCL1, MUC16, ISM2, C1QL4, COCH, HAPLN1, P3H2, IL25, ANXA5, CSH2, HSPG2, SERPINC1, PODNL1, CRELD2, ISM1, SLPI, HYAL2, PI3, C1QTNF5, NRTN, HAPLN3, NTN4, GH2, CXCL5, ELN, MMP2, IGFBP4, ANGPTL1, EGLN1, S100A7, COLQ, CRIM1, VWC2, AEBP1, LEFTY1, SEMA3G, SEMA5B, MUC13, IL16, PLOD3, WNT16, IL24, ADAM10, CLEC2D, SERPINB5, PLXNA3, IGFBP5, ADAM11, PLAU, CTSF, TINAG, SPON2, HYAL1, CRHBP, LAMB1, CLEC4M, SDC4, FRZB, TCHH, FGFBP2, IL20, SEMA3E, CSF3, PRSS3, NTF3, CST7, REG4, ADAM33, REG3A, TGFBI, LTBP4, FBLN5, CRNN, IGFBP6, MGP, CCL1, LUM, NPNT, TGFB1, REG3G, VWC2L, COL6A2, CNTF, ASPN, C1QL3, PLXNB3, TNR, SLIT3, PGF, S100A16, NODAL, GDF3, CCL5, CXCL8, CTSH, ANGPTL2, MFAP5, WNT9B, NGLY1, INSL6, GPC2, THBS4, CLEC12A, NELL2, COLEC12, CLEC18C, IL2, ADAM30, MEP1B, SCUBE3, IFNA1, F13B, SFRP2, CCL18, CCL4, EDA
Column: 41467_2021_24009_MOESM4_ESM.xlsx-Supplementary_Data_13-Unnamed_2
Caption: cell-adjacent ECM microenvironment evolves during HGSC progression and upon treatment, we characterized all known **1**  Supplementary Data 1-29

Genes (979): COLEC10, BMP1, CCL21, CLEC4C, AEBP1, LIF, SMOC1, ITIH2, MUC21, MEGF9, FGF13, SERPINA1, NTNG1, SFTPA2, SPOCK2, ANGPT4, IGFBP1, ANXA8L1, WNT7A, CCL4L2, SFTPC, ADAMTSL1, LTBP2, MMRN1, FGF17, TPO, PAPPA, COL6A3, BMP8B, HBEGF, FGF20, CHRDL1, BMP2, NELL2, MUCL1, NRTN, SDC2, F13B, CLC, CBLN4, MFGE8, CLEC4E, GAS6, TNN, ADAMTS19, COL20A1, FBN1, CXCL5, TGM1, C1QTNF6, SCUBE1, FNDC8, ZP3, ADIPOQ, CCL13, F10, WNT6, MUC1, FREM2, FBLN2, FGF7, INHBC, IL17D, NGF, IL36G, COL22A1, CCL18, MDK, PCOLCE2, FGF16, ANXA11, NPNT, S100P, C1QTNF4, TGFB3, CSTB, TLL2, ZP1, MMP23B, MUC17, CTF1, PODNL1, CST6, SDC1, FGF23, COL5A3, OSM, SERPINA9, WNT10B, ELN, IL5, CLEC18B, ADAMTS14, CCN5, SERPINB1, SERPINA5, ANXA7, CXCL13, EMILIN3, HTRA3, FREM1, PDGFA, MMP1, IL16, CSTL1, RSPO2, SEMA6C, SNED1, GPC3, VWF, PRG4, MUC20, S100A3, CXCL10, VTN, C1QL2, SEMA4C, OTOG, MUC2, MFAP5, CCL24, COL9A3, MMP17, IGFBP3, FSTL3, REG4, S100A1, CELA1, NCAN, TNC, THBS4, CXCL14, PLXNC1, DMP1, LPA, COL4A4, MEP1A, SHH, FGF21, IFNA6, CST1, MATN3, CCN4, CST2, CCL28, CCN6, FCN3, SRPX, CCL7, NDNF, SRPX2, PRELP, IFNA5, S100A4, S100A2, CCL1, MEGF10, CILP, ZFP91, COL24A1, MMP20, SERPINE3, CTHRC1, GLDN, ANGPTL5, MFAP3, INTS6L, TSKU, PAMR1, PSPN, VWA3A, POSTN, FGF5, CLEC4M, NTN1, SRGN, COLEC12, TNF, VIT, WNT2, LGALS7, CST9, CTSE, EFEMP1, COL12A1, FGF3, HHIP, C1QTNF9B, PRG2, P3H3, FGFBP3, ADAMTSL5, WIF1, PRL, PIK3IP1, C1QL1, SPAM1, TLL1, HTRA4, FREM3, CTSB, ADAMTS6, KITLG, IBSP, AGT, CBLN1, INHBE, CHAD, ADAMTS18, MUC3A, CLEC1A, CBLN2, PLG, AGRN, ADAMTS15, SERPINB11, COCH, MUC5AC, C1QC, TNFSF13, CLEC2B, COL15A1, CRIPTO, SFTPA1, FAM20C, SFTA2, SFTPD, MEGF11, ANGPT2, TGM2, PF4V1, LAMA5, ADAM2, LEFTY2, FGF22, PI3, NRG2, CTSS, MMP9, MBL2, HMCN1, KAZALD1, CD109, TNFSF13B, LGALS2, TGFA, PDGFD, ITLN1, IL36RN, FBLN5, INTS14, BMP6, FBLN7, ANXA13, LGALS12, PXDN, NID1, THBS1, LTB, ELSPBP1, FGF4, COL3A1, PLXNB2, MFAP4, LAMC2, IL24, CLEC7A, CD209, CHRDL2, EDA, PGF, EDIL3, ADAM32, LGALS1, SERPINB13, TNFSF4, SBSPON, P4HTM, INHBA, COL4A6, HGF, SERPINB3, BRINP3, CCL15, MUC22, ANXA1, SULF2, SERPIND1, COL1A1, CLEC9A, SLIT1, HABP2, MMP24, GDNF, SPOCK1, ADAM21, SLIT2, S100A7A, THSD4, HCFC1, MMP28, ADAMTS13, CPAMD8, SERPINH1, ADAM28, GPC5, WNT3, VCAN, CTSK, ADAM17, WNT3A, TNFSF8, IFNA13, CLCF1, FRAS1, TIMP2, SERPINF1, GH2, ECM1, IL36B, S100B, THPO, CLEC10A, F13A1, S100A12, VEGFD, PLXDC1, FGF11, IL2, PLXDC2, LOX, C1QTNF9, MMP8, RSPO4, TGFBI, SERPINB12, PLOD2, SERPINC1, TGFB1, C1QTNF3, CLEC4G, EPGN, INS-IGF2, SLIT3, IMPG2, CLEC4D, WNT8B, ANGPTL4, FGFBP2, ADAM8, COL17A1, ADAM22, SEMA3D, CLEC2D, SCUBE2, IL1RN, ASTL, C1QTNF7, LAMA2, PDGFC, SPP1, IL25, ADAM10, MMP15, IL22, PAPPA2, ADAM30, IGFBP2, FGB, RSPO1, CXCL1, PDGFB, THBS3, IL11, HTRA1, FRZB, IL7, COL18A1, SPON2, CTSH, COL5A1, PLXNB3, NTF4, ADAMTS16, TNFSF11, CTSL, CRELD1, EFEMP2, EPO, SMOC2, MUC6, CLEC18C, CNTF, SEMA4G, MMP2, CRNN, MMP19, COL4A3, CCN1, HRG, EMILIN1, BRINP2, KY, COL6A2, BMP4, IFNA1, MMP27, CSF2, PCOLCE, IL12A, DCN, S100A8, S100A6, SERPINA10, CCL8, DMBT1, DHH, OGFOD2, ANGPTL7, SEMA4B, VWA5B2, VWA7, FLT3LG, CLEC11A, ANXA8, SFRP1, COL11A2, NTNG2, LAMB3, PZP, MUC16, ANXA5, SERPINB2, MEP1B, LOXL3, MUC5B, TGM5, BDNF, NGLY1, VWC2L, ADAMTSL3, FGF6, MMP14, VWA2, MEGF6, SERPINA2, CLEC5A, MEPE, TIMP1, CHRD, CLEC1B, SFTPB, IL34, FGF18, CSTA, CSH1, IFNE, ADAMTS17, HPSE2, CCL27, AREG, PXDNL, TECTA, FAM20A, ITIH4, TNFAIP6, SERPINA4, COL4A5, EGLN3, SPARCL1, CCL26, PLOD1, FCN2, RSPO3, REG1A, OPTC, HPX, HPSE, SVEP1, GDF15, COL6A1, HMSD, NRG4, CXCL8, GDF3, SERPINF2, CSF1, LEP, S100A14, COL5A2, MXRA5, MATN4, ADAMTS7, VWA1, ADAMTS1, SERPINB7, WNT16, CTSD, IL4, SERPING1, CXCL11, CCBE1, FBN2, HAPLN2, SEMA5A, C1QB, TCHHL1, PPBP, MST1, TIMP3, CTSG, CTSA, FBLN1, IL12B, MMP3, TGM7, CST5, F12, LGALS4, CLEC17A, KNG1, FNDC1, ADAMTS5, SFRP2, HAPLN1, REG3A, HRNR, MMP12, ST14, CSH2, CXCL12, IL23A, LUM, ANXA4, ELFN2, CCL20, FNDC7, HAPLN3, CCL25, INSL6, LGI3, TGM3, PARM1, LOXL2, A2M, CLEC3A, TNXB, IL15, ADAMTS9, FMOD, REG3G, CELA2A, ITLN2, CHADL, FGG, ADAMTS20, PCSK5, LGALS9C, ECM2, SEMA4F, PLAU, CST3, SEMA3F, LGALS9, SEMA3C, A2ML1, ADAMDEC1, SEMA7A, COL9A2, PLXNA2, FGF2, MMP13, SEMA4D, XCL2, CCL23, ADAMTSL2, IHH, LOXL4, CTSZ, CXCL2, COL11A1, MMP11, AMBN, NTN4, C1QTNF8, SEMA3G, COL13A1, IGFBP7, COL27A1, ITIH5, MATN1, MUC19, CRLF1, IL26, CCN2, CCL3, IL1B, CSPG5, LGALS8, OIT3, TINAG, IFNB1, CRISPLD2, P4HA1, CCL2, FSTL1, SEMA3E, EPYC, ANXA10, ANGPTL6, CLEC2L, LAMB1, BMP8A, LGALSL, CRLF3, SEMA6B, CXCL9, ANXA6, WNT11, PLXND1, FLG, CFC1, NODAL, OGFOD1, WNT8A, HYAL3, PF4, WNT7B, COL7A1, ADAM23, PLXNA4, THBS2, S100A11, WNT9A, AMBP, LAMA1, IGF2, WNT9B, SERPINB5, ASPN, MMP21, SPARC, LGALS3, S100A10, BGN, IGF1, FGF19, SLPI, IL20, SERPINB4, FASLG, BMP7, XCL1, MMP7, IL1A, HAPLN4, LTBP4, C1QA, LAMB4, OMD, MMP16, WNT2B, CLEC12A, CLEC4F, EBI3, KERA, IGSF10, FBN3, ADAM12, TCHH, IGFBPL1, PCSK6, CRHBP, CBLN3, SPON1, S100A5, VEGFA, ADAMTS8, SDC3, MFAP2, C1QL4, GDF7, GH1, CCL4, COL19A1, EGFL7, CPN2, FGF10, GPC1, BCAN, BMP10, MASP2, SERPINB9, DPT, SERPINE1, GPC6, VWCE, NTF3, FN1, BMP5, IFNG, EYS, FLG2, ELANE, CXCL6, COL25A1, SFRP4, IMPG1, COL6A6, COL14A1, CCL17, TINAGL1, FCN1, ADAM33, GPC2, LGALS9B, SERPINB6, EGLN2, ADAMTS10, PODN, NTN3, TNFSF14, VWA5A, PAPLN, SERPINB10, PLAT, SFRP5, CRIM1, ADAMTS12, S100A9, WFIKKN2, EREG, SEMA3B, ANGPTL1, LGI1, PLXNA3, OVGP1, MASP1, CRISPLD1, FGFBP1, SERPINI1, COL2A1, ADAMTS3, HSPG2, WNT10A, VEGFB, TNFSF18, CLEC19A, INSL5, SEMA4A, ANXA3, MUC12, C1QTNF1, MUC4, VWA5B1, CLEC2A, HMCN2, GDF9, ABI3BP, COL9A1, IL37, LGALS14, ADAM29, COL28A1, FGF9, CCL5, WNT4, PLXNA1, CCL19, GDF10, ADAMTS2, OGN, TNFSF10, F7, FGL1, SEMA5B, IGFBP6, SERPINI2, CLEC4A, ISM1, F2, IL36A, MFAP1, CCL14, IL17F, LTBP3, LAMA3, FAM20B, IL19, EMCN, INS, PRSS2, LAMC1, SEMA6A, GPC4, ESM1, WNT5A, NELL1, WNT1, FGA, BGLAP, COL23A1, ITIH1, MMP10, SCUBE3, CLEC14A, CTSW, TNFSF15, TNFSF12, ANOS1, HYAL4, DSPP, ZPLD1, EGF, ANXA2, ADAM19, HGFAC, ADAM15, WNT5B, EMILIN2, LGI4, CCL16, C1QTNF5, IGFBP5, LGI2, IGFBP4, SERPINA11, NTN5, CST9L, CX3CL1, CRELD2, MGP, CDCP2, LAMA4, CSPG4, POMZP3, NRG3, TNFSF9, CCL3L3, RELN, PLOD3, S100A16, CST4, CLEC12B, COLQ, GDF1, VWA3B, COLEC11, HCFC2, SPOCK3, P4HA2, VWDE, MSTN, C17orf58, LEFTY1, FST, CLEC18A, COL10A1, TMPRSS15, EMID1, PRSS12, P3H1, IGFALS, IL18, EGFL6, NYX, TGFB2, ADAM9, SEMA3A, TIMP4, ITIH6, ISM2, COMP, SULF1, GDF11, CELA2B, BTC, COL6A5, CST7, TSPEAR, C1QL3, CTSO, ITIH3, NID2, HYAL1, EGFLAM, PRSS3, ADAMTSL4, WFIKKN1, EGLN1, ANGPTL2, COL26A1, PRSS1, LAMC3, ADAM7, PTN, CTSV, COL8A2, GDF5, CXCL3, EGFL8, FGF14, PLXNB1, COL21A1, INHA, SDC4, FGF8, BMP3, S100A13, MEGF8, COL8A1, S100A7, LOXL1, IL13, IL17C, LTBP1, FGF1, SERPINA3, LAMB2, S100Z, LRG1, HYAL2, ANXA9, TNR, IL17B, NRG1, SERPINE2, INHBB, IL6, FGF12, CTSF, CCL22, SERPINA6, ZP2, LTA, GREM1, SERPINA12, VEGFC, SEMA6D, P3H2, COL4A2, FGL2, ACAN, TGM4, CELA3B, IL10, LMAN1, ARTN, INSL3, CILP2, CCL11, MMP25, ADAM18, KCP, GDF6, MMRN2, CFC1B, C1QTNF2, P4HA3, COL16A1, MUC15, COL4A1, COL1A2, ANGPT1, MATN2, LMAN1L, CSF3, ADAM11, ELFN1, VWC2, SERPINB8, CTSC, AMH, CLEC6A, MUC13, ADAMTS4, BMPER, ADAM20, CLEC3B
Column: 41467_2021_24009_MOESM4_ESM.xlsx-Supplementary_Data_14-Unnamed_2
Caption: cell-adjacent ECM microenvironment evolves during HGSC progression and upon treatment, we characterized all known **1**  Supplementary Data 1-29

Genes (1008): CCL24, LGALS14, LAMB1, IL6, EGLN3, FGFBP1, SNED1, S100A5, CFC1B, SEMA5A, LAMA1, NTNG2, CST9, CTSC, MMP9, IGFBP5, PF4V1, P4HA2, ANXA9, ANXA6, VWA5B1, ADAM2, MUC15, COLEC11, MUC4, IGF2, BGN, ADAM22, FGF19, NTN3, COLEC12, ISM2, ADAM18, ADAM12, CSF3, CCN2, REG3G, TECTB, INHBB, LUM, EPYC, F2, FGF10, COL17A1, CRLF3, CCL16, TCHHL1, COL5A3, MBL2, WNT11, ANXA5, MMP12, MATN2, GPC4, S100A10, CLEC10A, EGFL8, MMP10, LGI2, SLPI, IFNA10, CSPG4, ANOS1, EYS, CSTB, PLXDC2, OSM, IFNA2, S100P, C1QTNF9B, LTBP3, DMBT1, TNFSF13, SEMA4B, GPC2, TNC, OGFOD1, ADAMTS9, ADIPOQ, COL6A5, HYAL2, COL2A1, SRPX, CRELD2, IL1A, IFNB1, CHAD, F13A1, PRSS12, ADAMTS13, ELANE, CTSW, WNT8B, SERPINA1, WNT9A, TNFSF12, CPAMD8, ANXA11, EGF, CRISPLD1, NRG2, IGSF10, CHRDL1, IL34, CST11, PLXNA2, TGM6, IL2, GH1, AEBP1, NTN4, VEGFC, SERPIND1, SEMA6A, ANGPT2, ST14, COL24A1, CXCL3, IFNE, IFNA5, ADAMTSL1, HSPG2, CXCL10, C1QL2, HMCN2, CXCL12, SERPINB11, MUC5B, P3H1, LGALS13, TNF, AMH, IL19, ADAM19, MASP1, LEFTY1, MEP1B, GDNF, ADAMTS18, BMP7, ZFP91, FREM3, CLEC4E, ADAM21, S100A12, F13B, HCFC2, IGFBP2, LGALSL, EFEMP2, PLOD3, MMP3, ANGPT1, FGF17, TINAG, ADAM33, IGFBP1, CCL2, TNFSF10, MUC1, NTNG1, NTF3, DCN, IL36B, MEGF9, LAMC2, XCL1, PGF, CBLN1, SEMA3A, WNT3A, CX3CL1, ZP2, IFNA4, CLEC4M, LGI3, CST2, IBSP, TECTA, ABI3BP, COL9A3, SERPINC1, SEMA4A, AMBP, VWDE, CSF1, VWA7, ZP1, MFAP3, IL26, ADAMTSL5, WNT4, FNDC1, BMP4, CLEC3B, CSTL1, NRG4, BDNF, LIF, TGFB2, SEMA3F, TNN, ADAM9, CELA3B, GDF2, WNT3, ADAMTS16, FGL1, EMILIN1, FGF4, SFTA2, LAMC3, PLXDC1, CHADL, INS, GDF7, WNT8A, FGF22, FBN3, LRG1, ANXA2, THBS2, LGALS3, IL38, COL4A2, LGALS1, LOXL2, CCL19, C1QTNF2, CCL15, SEMA4G, PDGFD, CRIM1, SBSPON, CLEC6A, SEMA3E, ADAM29, VWA3A, PI3, ADAM20, SERPING1, TIMP1, WFIKKN1, TCHH, FLG2, WNT16, SERPINA11, IL5, ADAMTS19, WNT5A, VIT, ANXA3, COL4A4, CRELD1, ADAM15, BMP6, ISM1, ANXA1, HCFC1, CXCL1, HAPLN4, PCOLCE, NRG3, CST6, COL20A1, C1QA, ADAMDEC1, SERPINB13, CST1, SPAM1, SERPINE1, LOX, PLAT, WNT2B, WNT6, CXCL5, SEMA4C, P3H2, ANXA13, FGF18, SPOCK1, SERPINA3, S100A7, GPC5, CNTF, COL21A1, MMP17, IGFBP3, LOXL3, MMP23B, ANGPTL5, MUC6, IL36A, CCL11, FGF11, LOXL1, MEGF8, PRG3, CCL23, MEGF6, BMP1, COL11A2, ANXA4, ANGPTL1, IL12B, MUC7, FBLN2, NID2, COL12A1, IGFBP6, EGLN2, CELA3A, SEMA3G, GDF1, COL28A1, TNR, COL4A3, OGFOD2, ITIH2, SEMA5B, S100A16, MST1, CTSV, MUC12, MUC21, CCN4, NYX, IMPG1, MUC20, DSPP, MFAP5, MFAP1, CSPG5, SLIT1, LGALS2, SEMA6C, TGM5, EDA, MASP2, BMP15, VWA2, MMP16, F7, MXRA5, CTSE, CST7, ADAM17, CCL25, ADAMTS6, EBI3, FGF6, TIMP2, ADAM32, CLEC2D, CLEC4C, SERPINB10, PLXNB3, CLEC2L, HYAL3, PXDNL, LAMC1, SPOCK2, TNFSF15, CXCL14, LAMA4, SEMA6B, C1QC, PLAU, EMILIN2, ZP3, SERPINE2, CCL5, COL1A1, LGALS16, MATN1, PDGFB, PARM1, SFRP5, S100A14, ECM2, VEGFA, NRG1, EPGN, SEMA3B, VWC2L, MDK, LOXL4, EMID1, PRSS2, IFNW1, FRZB, WNT1, ITIH3, CCL27, PLXND1, HTRA4, MUC16, INTS14, WFIKKN2, PIK3IP1, HABP2, COL22A1, BMPER, TNFSF14, CST4, PPBP, IL7, IFNA1, P4HA3, POMZP3, EGFLAM, C1QL3, COL16A1, BCAN, SDC4, SERPINE3, IL25, LGALS8, FGF9, LEFTY2, CLEC1B, COL6A2, FLT3LG, IL20, ELFN1, PRG4, SDC2, GDF5, ANXA10, GREM1, TSKU, SFTPB, FGF21, MMP1, ADAM30, ELFN2, GPC1, OGN, BGLAP, SERPINB2, COL18A1, CRNN, NELL1, TNFSF4, ELSPBP1, CD109, IL11, SPP1, SCUBE3, CLEC18B, S100A11, MMP7, COMP, FGL2, VWF, COL26A1, VEGFB, SERPINA6, VEGFD, SDC3, MFGE8, AGRN, GDF11, IL4, CCL20, FGF16, FCN1, MUC17, FN1, CXCL9, MMP19, PAPPA2, SERPINB7, GAS6, CLEC2B, IL1B, MMP2, VWA1, FBLN7, SPON2, ANGPTL6, COLQ, TGM7, ITLN2, TNFSF13B, MMRN1, SFRP4, CCL21, SERPINB1, S100A13, C1QTNF5, REG3A, IGFBP7, AREG, SERPINA4, PLXNA3, EREG, COL5A2, CXCL6, EMILIN3, C1QTNF6, ADAMTS10, MATN3, MUC22, MMRN2, KAZALD1, F10, COL6A1, SERPINB4, KITLG, CLEC5A, PAPLN, LMAN1, ACAN, S100Z, IFNA13, HGF, S100A3, GLDN, TGM1, VWA3B, MUC2, RELN, WNT2, ADAMTS1, CTSO, PLXNC1, NODAL, PDGFC, SERPINA12, IL17C, ANGPT4, INSL6, C17orf58, NGLY1, CILP2, SPARCL1, PSPN, SMOC1, TGFA, FSTL3, ADAMTSL2, COL6A6, ESM1, SERPINI2, C1QTNF7, FBLN1, INSL5, INS-IGF2, SHH, SERPINA10, RSPO3, FBN1, COL4A6, F12, PRG2, CLEC18C, CLEC7A, IL10, GPC3, IFNA14, PLXNB2, CTSZ, PODN, IGF1, TGM2, MMP13, EMCN, LGALS9, CTF1, HRG, ITIH5, TGFB1, MMP25, EPO, COL8A2, SEMA7A, CLEC11A, SERPINI1, FGB, SCUBE2, IL18, FST, CCL26, WNT9B, SLIT2, IGFBPL1, IL1RN, CLC, SFTPC, NTF4, CLEC18A, HTRA3, CST8, CPN2, CDCP2, THBS4, OTOL1, SERPINB9, ADAMTS8, COLEC10, ITIH6, HPSE, SFTPA1, S100A4, OPTC, BTC, NPNT, NELL2, ADAM23, MEPE, SVEP1, MEP1A, FGF20, SFTPA2, OVGP1, ADAMTS7, CLEC3A, MEGF10, CST5, VWA5B2, WNT7B, FNDC8, BSPH1, BMP3, CLEC14A, CBLN2, C1QL4, FGF23, OTOG, HMCN1, GH2, TIMP3, CILP, FGFBP2, LAMA2, IL17D, TSPEAR, ANGPTL7, CCL14, CXCL8, PTN, MMP20, DMP1, ZPLD1, KNG1, TGFB3, MMP27, A2M, PRL, LTA, TINAGL1, GDF9, CCL7, TIMP4, HMSD, SEMA4D, THBS1, BMP2, COL1A2, KERA, CELA1, VCAN, HHIP, COCH, LGALS9C, CLEC4F, COL27A1, VWC2, THSD4, PLXNB1, TNFSF8, SEMA6D, FAM20C, PLOD1, CTSL, CCL18, CTSS, SERPINA2, CTSG, HYAL1, ECM1, COL7A1, P4HTM, REG1B, NDNF, COL6A3, LGALS4, IHH, IL16, SERPINH1, COL23A1, PXDN, PODNL1, P4HA1, ITLN1, PCSK6, LAMB4, HGFAC, LGALS7, ARTN, SEMA3C, INHBA, COL11A1, ELN, MMP11, MUCL1, C1QTNF3, FGF12, COL14A1, ADAMTS3, CRLF1, FBLN5, MUC5AC, CLEC4G, ZP4, SLIT3, HAPLN1, ANXA8L1, CTSA, FGF1, ANGPTL4, SERPINF2, CSH1, COL19A1, MGP, KCP, SPON1, CLEC4A, SCUBE1, COL8A1, SPARC, PLXNA4, FAM20A, MFAP2, THPO, OMD, MMP26, CCL1, FGF5, PRSS3, IL23A, CFC1, ADAMTS4, IL36RN, LAMB3, LTBP1, WNT10B, EGFL6, ANXA8, CTSD, REG1A, GDF3, SEMA4F, BMP8B, REG4, IFNK, HBEGF, CCL28, IFNA7, SERPINB5, HTRA1, FREM2, SERPINA7, FGG, IL22, NRTN, CBLN3, CCL3L3, CTSB, CCL4, ADAMTS12, COL3A1, IL24, CTSF, FGF14, IGFBP4, CCL3, IFNG, RSPO2, SERPINB12, CXCL11, S100A1, PAPPA, TLL2, HRNR, SDC1, COL10A1, SULF1, CTSK, CCBE1, INHA, TLL1, LEP, MMP24, FCN3, GDF10, NTN5, IL17F, SERPINA9, LTBP4, A2ML1, NGF, CTSH, FASLG, MMP14, LAMA3, SERPINF1, THBS3, CCN6, PCOLCE2, COL4A1, ADAM28, CLEC12B, FLG, S100A6, ADAMTSL3, IL37, SRPX2, IFNA6, PZP, BMP8A, IL12A, ITIH4, SULF2, AMBN, FGF3, ADAM7, CLEC19A, CRIPTO, XCL2, ASPN, FMOD, LGI4, FGF2, S100B, PLG, CLCF1, SFTPD, EDIL3, CCL4L2, ASTL, ADAM10, TPO, S100A9, DHH, ANXA7, CST3, MSTN, SERPINA5, IMPG2, IFNA8, MUC19, OPRPN, C1QB, EGFL7, GDF15, COL9A1, FGF13, LAMA5, FBN2, TNFSF11, TMPRSS15, RSPO1, SFRP2, CLEC2A, LMAN1L, FSTL1, PF4, AGT, LGALS9B, FGF8, LGI1, LGALS12, DPT, ADAM11, PRELP, COL15A1, OIT3, C1QTNF4, CTHRC1, CSTA, CLEC9A, PAMR1, S100A7A, BMP5, BRINP3, CELA2B, SERPINB8, POSTN, C1QTNF9, BMP10, CCN1, COL25A1, RSPO4, FGFBP3, MATN4, NID1, GDF6, HPX, FCN2, INTS6L, CCL13, ADAMTS15, SMOC2, SPOCK3, ADAMTS2, PLOD2, CXCL13, IL17B, CD209, LTB, ADAMTS14, COL9A2, TGFBI, CCL17, WIF1, MMP15, ITIH1, CRHBP, CHRD, CLEC17A, IL17A, LAMB2, FRAS1, SERPINB3, PCSK5, VWA5A, BRINP2, CXCL2, VWCE, INSL3, CBLN4, CLEC12A, INHBC, IL15, SERPINB6, CSF2, IL36G, PRSS1, MMP8, CRISPLD2, WNT7A, CSH2, EFEMP1, MEGF11, MFAP4, MMP21, CELA2A, EGLN1, ADAMTS5, LPA, TNXB, WNT10A, FNDC7, ADAM8, HAPLN2, CST9L, HAPLN3, CCN5, IL13, COL5A1, GPC6, ANGPTL2, FREM1, TGM4, P3H3, CLEC4D, LTBP2, MUC13, CHRDL2, HPSE2, INHBE, SFRP1, NCAN, PDGFA, COL4A5, TNFSF18, IGFALS, TNFAIP6, CCL8, NTN1, ADAMTS17, TNFSF9, VTN, RPTN, S100A2, MMP28, ADAMTSL4, SEMA3D, FGA, ADAMTS20, MUC3A, TGM3, C1QTNF8, COL13A1, CLEC1A, FGF7, HYAL4, WNT5B, C1QL1, PLXNA1, CCL22, FAM20B, SRGN, C1QTNF1, KY, S100A8
Column: 41467_2021_24009_MOESM4_ESM.xlsx-Supplementary_Data_15-Unnamed_2
Caption: cell-adjacent ECM microenvironment evolves during HGSC progression and upon treatment, we characterized all known **1**  Supplementary Data 1-29

Paper: PMC8222388 (part 3 of 6)
